Gene lists read by software from the paper's tables and supplementary files (Rummagene). Names were converted to human gene symbols, whatever the organism studied; row order is not kept.

Genes (157): ABL1, ACKR3, ADRB2, AGT, ANXA6, AP1M2, AP1S1, AR, ATF3, ATP13A2, BAX, BCL2, BCL2L12, BCL2L2, BDKRB2, BDNF, BID, BMP4, BMP5, BRCA1, BRCA2, CA9, CASP2, CAV1, CD24, CDH1, CDIP1, CDK5, CDKN1A, CDKN2A, CHAC1, CHMP4C, CLU, CREB3L1, CRYAB, CTSF, CTSG, CTSK, CTSV, CX3CL1, CXCL12, CYP1B1, DAPL1, DCN, DDIAS, E2F1, E2F2, EEF1A1, ELANE, EPM2A, ERBB3, FAIM2, FANCD2, FEZ1, FGF10, FGFR1, FIGNL1, FOXF1, FYCO1, FYN, G0S2, GGCT, GPER1, GSDMB, H2AC20, HGF, HIC1, HIP1R, HMGB2, HSPA1A, HSPB8, HYAL1, IFI27, IFI6, IL33, IL6, IL6R, INHBA, INHBB, ITPR1, ITPRIP, JUN, KIT, KITLG, KRT18, KRT8, LAMP3, LEPR, LRRK2, MAGEA3, MAP6, MAPK15, MAPK8IP1, MAPK8IP2, MAPT, MELK, MID2, MMP1, MMP9, MPV17L, MSX1, MYH14, NACC2, NFATC4, NGF, NGFR, NHERF1, NLRP7, NR4A2, NR4A3, PIK3R1, PLA2G15, PLA2G4A, PPP1R15A, PRKAA2, PRKAG2, PRKD1, PRKN, PROM2, PTGDS, PTGIS, PTGS2, PYCARD, RRAGD, RTKN2, SESN3, SFN, SFRP1, SFRP2, SHH, SLC40A1, SLC8A1, SOD2, SQLE, SREBF1, SRPX, STEAP3, STXBP1, STXBP2, SYNPO2, THBS1, TIMP3, TMEM102, TMEM150C, TNFAIP3, TNFRSF25, TNFSF12, TP53INP2, TP63, TP73, TPD52L1, TRAF2, TREM2, TRIB3, UNC13D, VAMP8, ZEB1
Column: 41598_2024_68844_MOESM5_ESM.xlsx-Sheet1-GeneID

Genes (24): ALKBH5, CAPRIN1, FTO, GNL3, HNRNPC, HNRNPD, METTL14, METTL3, MSI2, PCIF1, RBM15, RBM27, TRA2A, VIRMA, WTAP, YTHDC1, YTHDC2, YTHDF1, YTHDF2, YTHDF3, YWHAG, ZC3H13, ZC3H7B, ZCCHC4
Column: 41598_2024_68844_MOESM6_ESM.xlsx-Sheet1-V1

Genes (700): AATF, ABCC1, ABL1, ABL2, ACACA, ACER2, ACO1, ACP2, ACSF2, ACSL3, ACSL4, ACVR1, ACVR1B, ADPRS, AEN, AGA, AIFM1, AKT1, ALOX5, AMBRA1, AP1B1, AP1G1, AP1M1, AP1S2, AP3B1, AP3D1, AP3M1, AP3M2, AP3S1, AP3S2, AP4E1, AP4M1, AP4S1, APAF1, APPL1, AR, ARF1, ARHGEF2, ARL6IP5, ARL8B, ARMC10, ARRB2, ARSB, ASAH1, ATF6, ATG101, ATG13, ATG14, ATG2A, ATG2B, ATG5, ATG7, ATM, ATP13A2, ATP5MC3, ATP6AP1, ATP6V0A1, ATP6V0A2, ATP6V0D1, ATP6V0E2, ATP6V1A, ATP6V1B2, ATP6V1C1, ATP6V1D, ATP6V1E1, ATP6V1G1, ATP6V1H, ATP7A, ATP7B, BACH1, BAG3, BAG5, BAG6, BCL10, BCL2A1, BCL2L1, BCL2L11, BCL2L2, BCLAF1, BECN1, BIRC2, BIRC6, BLOC1S1, BLOC1S2, BNIP3L, BORCS5, BRCA1, BRCA2, C9orf72, CAAP1, CALCOCO2, CAMKK2, CAPN2, CARS1, CASP2, CASP3, CASP5, CASP6, CASP8, CASP8AP2, CASP9, CAV1, CBL, CCAR2, CD14, CD164, CD300A, CD44, CDC42, CDK5R1, CDKN2D, CFLAR, CHEK2, CHMP1A, CHMP2B, CHMP3, CHMP4A, CHMP4B, CHMP5, CHMP6, CHMP7, CHUK, CISD1, CISD2, CLEC16A, CLN5, CLTB, CLTC, CRADD, CREB3, CS, CSNK2A1, CSNK2A2, CTH, CTNNA1, CTNS, CTSA, CTSC, CTSH, CTSO, CUL1, CUL2, CUL3, CUL4A, CUL5, CYCS, CYLD, DAB2IP, DAP3, DAPK1, DAXX, DDIAS, DDIT4, DDRGK1, DDX3X, DDX47, DDX5, DELE1, DEPDC5, DHRSX, DIABLO, DIDO1, DLAT, DLD, DNAJA1, DNAJC10, DNM1L, DPF2, DRAM2, DYRK2, E2F1, E2F2, EEF1A1, EIF2AK2, EIF2AK3, EIF2AK4, EIF4G1, EIF4G2, EMC2, ENO1, ENTPD4, EP300, EPM2A, ERBB3, ERCC4, ERCC6, ERN1, EXOC1, EXOC4, EXOC7, EXOC8, EYA3, FADD, FADS2, FAF1, FAIM, FANCD2, FAS, FBH1, FBXO7, FBXW7, FDFT1, FEM1B, FER, FERRY3, FEZ2, FIGNL1, FLCN, FNIP2, FOXK1, FOXK2, FOXO1, FOXO3, FUCA1, FXN, FYCO1, FZD5, GAB2, GALC, GALNS, GAPDH, GATA2, GBA1, GCC2, GCLC, GCLM, GGA1, GGA2, GGA3, GHITM, GLB1, GLS, GLS2, GLUD1, GLUD2, GNAI2, GNAI3, GNPTAB, GNS, GOLGA2, GOT1, GSDMB, GSDMC, GSK3A, GSK3B, GSKIP, GSS, GUSB, GZMB, HAX1, HDAC1, HDAC6, HERC1, HERPUD1, HEXB, HGS, HGSNAT, HIF1A, HINT1, HIP1, HIP1R, HIPK1, HIPK2, HMGB1, HMGB2, HMGCR, HNRNPK, HPS6, HSBP1, HSP90AA1, HSPA4, HSPA8, HTRA2, HTT, HUWE1, HYOU1, ICAM1, IDS, IFI16, IFI27L2, IFNAR1, IFNGR1, IGF2R, IKBKB, IKBKG, IL7, INCA1, ING2, ING5, IREB2, IRF2, IRF9, ITGA6, ITGAV, ITPRIP, IVNS1ABP, JAK1, JAK2, JMY, JUN, KAT5, KAT8, KDM1A, KDM4A, KEAP1, KIF1B, KITLG, KLHL22, KLHL3, KXD1, LAMP1, LAMP2, LAMTOR1, LAMTOR3, LAPTM4A, LAPTM4B, LARP1, LAT2, LEPR, LGALS8, LIAS, LIPA, LIPT1, LPCAT3, LRRK2, LY96, LYN, M6PR, MADD, MAN2B1, MAP1LC3B, MAP2K5, MAP3K5, MAP3K7, MAPK3, MAPK7, MAPK8, MAPK9, MARCHF7, MAZ, MCL1, MCOLN1, MEFV, MELK, MET, MFF, MFN2, MFSD8, MID2, MLH1, MLLT11, MLST8, MNT, MOAP1, MSH2, MSH6, MTCL2, MTDH, MTF1, MTM1, MTMR3, MTMR4, MTMR8, MTMR9, MTOR, MUL1, MYBBP1A, MYH9, NACC2, NAGA, NBN, NCK1, NCK2, NCKAP1, NCOA4, NDEL1, NDUFA13, NEDD4, NFE2L2, NFKB1, NFS1, NHERF1, NKX3-1, NLE1, NMT1, NOC2L, NOD1, NOD2, NONO, NPC1, NPRL2, NRBP2, OGG1, OPA1, OPTN, ORMDL3, OSBPL7, OTUB1, P4HB, PAFAH1B2, PAK2, PARK7, PARP1, PARP2, PAWR, PCBP1, PCBP2, PCGF2, PDCD10, PDCD6, PDHA1, PDHB, PDIA3, PDK1, PDK2, PDPK1, PEBP1, PELI3, PERP, PGAM5, PGD, PHB2, PHF23, PHIP, PIAS4, PIH1D1, PIK3C2A, PIK3C3, PIK3CA, PIK3CB, PIK3CD, PIK3R1, PIK3R2, PINK1, PIP4K2A, PIP4K2B, PIP4K2C, PIP4P1, PLAGL2, PLAUR, PLCG1, PLEKHM1, PLEKHM2, PLK2, PMAIP1, POLDIP2, PPIA, PPID, PPM1F, PPP1CA, PPP1R13B, PPP2R1B, PPP3CC, PPP3R1, PPT1, PRDX2, PRELID1, PRKAA1, PRKAA2, PRKAB1, PRKAB2, PRKACA, PRKAG1, PRKCA, PRKCD, PRKD1, PRKDC, PRKRA, PRNP, PSAP, PSEN1, PSMD10, PSME3, PTEN, PTPMT1, PTPN1, PTPN2, PTTG1IP, QARS1, QSOX1, RAB3GAP1, RAB3GAP2, RAB7A, RAB8A, RAF1, RALB, RB1, RB1CC1, RBCK1, RELA, RETREG3, RFFL, RHEB, RHOA, RHOT1, RHOT2, RIPK1, RIPK2, RMC1, RNF146, RNF31, RNF34, RNF41, RNF5, ROCK1, RPN1, RPS6KB1, RPTOR, RRAGA, RRAGB, RRAGC, RRP8, RTL10, RUBCN, S100A8, S100A9, SCAF11, SCARB2, SCFD1, SCOC, SEC22B, SELENOK, SELENOS, SENP1, SERINC3, SESN3, SFPQ, SGMS1, SGPL1, SH3BP4, SH3GLB1, SH3RF1, SHH, SIAH1, SIAH2, SIRT1, SIRT2, SIVA1, SLC11A1, SLC11A2, SLC17A5, SLC25A5, SLC31A1, SLC35F6, SLC38A9, SLC39A14, SLC39A8, SLC3A2, SLC7A11, SMCR8, SMG1, SMPD1, SNAI2, SNAP23, SNAPIN, SNRNP70, SNW1, SNX16, SNX4, SNX5, SNX6, SOD2, SORL1, SORT1, SP100, SPAG9, SPATA2, SPHK2, SPTLC1, SPTLC2, SQLE, SQSTM1, SRC, SREBF2, STAT1, STAT2, STAT3, STAT5B, STAT6, STK24, STK25, STK3, STK4, STUB1, STXBP1, SUMF1, SUPT5H, SVIP, SYTL4, TAB2, TAB3, TAF9, TAF9B, TBC1D14, TBC1D25, TBK1, TCF7L2, TFDP1, TFDP2, TFRC, TGFBR1, THBS1, TICAM1, TIGAR, TIMM50, TIRAP, TLK2, TLR3, TM2D1, TMBIM6, TMEM106B, TMEM109, TMEM14A, TMEM39A, TMEM39B, TMEM59, TNFAIP3, TNFRSF10A, TNFRSF10B, TOPORS, TP53BP2, TP53INP1, TP53INP2, TPP1, TRAF2, TRAF7, TRAP1, TRIAP1, TRIM13, TRIM14, TRIM21, TRIM22, TRIM27, TRIM32, TRIM38, TRIM39, TRIM5, TRIM65, TRIM68, TRPM7, TSC1, TSC2, TSLIG3A, TXNDC12, TYK2, TYROBP, UBA5, UBB, UBE2K, UBE4B, UBQLN1, UBQLN2, UBQLN4, UFL1, UFM1, ULK1, UNC5B, URI1, USP10, USP13, USP21, USP28, USP30, USP33, USP36, USP47, UVRAG, VAMP7, VDAC1, VDAC2, VDAC3, VPS13C, VPS13D, VPS26A, VPS26B, VPS33A, VPS35, WAC, WDFY3, WDR35, WDR41, WDR6, WDR81, WIPI2, WWOX, XIAP, YAP1, YWHAB, YWHAE, YWHAH, YWHAQ, YWHAZ, ZC3HC1, ZDHHC3, ZEB1, ZFYVE16, ZKSCAN3, ZMPSTE24, ZMYND11, ZNF622
Column: 41598_2024_68844_MOESM6_ESM.xlsx-Sheet1-V2

Genes (258): AATF, ABCA2, ABCB9, ABCC1, ABL1, ABL2, ACACA, ACKR3, ACSF2, ACSL5, ACVR1, ADGRE2, AEN, AGA, ALOX5, ANXA6, AP1M1, AP3B1, AP4E1, AP4S1, ARSB, ATF6, ATG101, ATP13A2, ATP2A3, ATP6V0A1, ATP6V0B, ATP6V0D1, ATP6V1A, ATP6V1B2, ATP6V1C2, ATP6V1D, BACH1, BAG3, BCL2L14, BDKRB2, BNIP3L, CAPN2, CASP6, CAV1, CD44, CDK5R1, CHMP4A, CHMP4C, CHMP6, CISD1, CLN3, CLTC, CREB3L1, CRYAB, CSNK2A2, CTNNA1, CTNS, CTSA, CTSB, CTSE, CTSG, CTSH, CTSK, CTSS, CTSV, CUL1, CXCL12, CYP1B1, DAPK1, DAPL1, DCN, DDX47, DEDD2, DEPDC5, DLAT, DNASE2B, EIF2AK4, EIF4G1, EMC2, ENO1, ERCC4, ERN2, EXOC4, EYA4, FADS2, FAF1, FAM162A, FER, FGF10, FGFR1, FOXK2, FOXO3, FTL, FXN, G6PD, GALNS, GAPDH, GATA2, GBA1, GCLM, GGA1, GNAI3, GPSM1, GSDMB, HEXB, HGF, HIC1, HIF1A, HIP1R, HIPK2, HSPA8, HSPB8, HTR2B, HYAL1, HYOU1, IDUA, IFNG, IGF1, IGF2R, IKBKB, IL10, IL20RA, INHBA, INHBB, IRF1, IRF9, ITGAV, ITPRIP, JUN, KIF1B, KITLG, KLHL3, KRT8, LAMP1, LAMP2, LAT, LGALS12, LGALS3, LGALS9, LIPA, LIPT1, LZTS1, MAP2K5, MAPK3, MAZ, MFF, MLLT11, MMP9, MSH6, MSX1, MTCL2, MTMR9, MTOR, MYH9, NAPSA, NDEL1, NDUFA13, NEDD4, NFATC4, NGF, NGFR, NHERF1, NLE1, NOG, NOS3, NOX1, NPC1, ORMDL3, OSBPL7, P4HB, PADI4, PAFAH1B2, PDCD6, PGD, PIK3C3, PIP4K2A, PLEKHM2, PLK2, POLB, PPIA, PPP3CC, PPT1, PPT2, PRKACA, PRKDC, PRNP, PSAP, PSEN1, PTGIS, PTPN1, RBCK1, RHOA, RNF31, RPN1, RPTOR, RUFY4, S100A8, S100A9, SCFD1, SCG2, SEPTIN4, SERPINE1, SFRP1, SFRP2, SGPP1, SH3BP4, SLC1A5, SLC31A1, SLC35F6, SLC39A14, SLC39A8, SLC3A2, SLC7A11, SMPD1, SNAI1, SNAI2, SNRNP70, SNW1, SNX6, SORT1, SPAG9, SQLE, SRC, SREBF1, SREBF2, SRPX, STAT6, STXBP1, STXBP2, SVIP, SYNPO2, TCIRG1, TFDP1, TFRC, TGFB1, TGFBR1, THBS1, TMEM109, TNFRSF12A, TOMM7, TP53INP1, TP53INP2, TPD52L1, TPP1, TRAF5, TRAF7, TRIB3, TRIM27, TRIM38, TRIM65, TSLIG3A, TYK2, UACA, UBE4B, UCHL1, USP13, VDAC2, WDR81, WIPI2, YWHAQ, ZC3H12A, ZEB1
Column: 41598_2024_68844_MOESM7_ESM.xlsx-Sheet1-Unnamed_0

Genes (18): ALKBH5, CAPRIN1, FTO, HNRNPC, METTL13, METTL14, PCIF1, RBM15, RBM27, TRA2A, WTAP, YTHDC1, YTHDC2, YTHDF1, YTHDF2, YTHDF3, YWHAG, ZC3H13
Column: 41598_2024_68844_MOESM10_ESM.xlsx-Sheet1-gene_id

Genes (19): ALKBH5, CAPRIN1, FTO, HNRNPC, HNRNPD, METTL13, METTL14, PCIF1, RBM15, RBM27, TRA2A, WTAP, YTHDC1, YTHDC2, YTHDF1, YTHDF2, YTHDF3, YWHAG, ZC3H13
Column: 41598_2024_68844_MOESM10_ESM.xlsx-Sheet1-gene_name

Paper: PMC11306778 (part 2 of 2)
